Paper: PMC8252845 (part 17 of 57)
Gene lists read by software from the paper's tables and supplementary files (Rummagene). Names were converted to human gene symbols, whatever the organism studied; row order is not kept.

Column: mmc5.xlsx-TotalGO-Unnamed_83
Caption: Multimedia component 5
Genes (576): MET, CDK4, NEDD4L, PIK3CB, RCOR1, DEFB4B, FCGR2B, GDNF, GRIA2, TRIM24, E2F1, FGFR1, CDKN1C, TUSC2, JUNB, MEIS1, AXIN2, GADD45A, E2F6, SLC6A4, RPTOR, NOTCH2, PDGFRB, KCMF1, MSH2, ESR1, SREBF1, PTGS2, SOD2, SH3PXD2A, SP7, HMGA2, MTOR, SFPQ, CRKL, BRMS1, DAPK3, CDKN2B, PLK1, INPP5J, PIK3C2B, HIF1A, UBE2A, JAG1, LTF, PIM1, LAMC1, SDCBP, FMR1, RAF1, IRS2, CNR1, IGFBP5, HOXB3, L1CAM, BMP6, APOB, DNMT3B, NPNT, LRP1, GSK3B, PTEN, PPIF, ABCA1, SKI, VAC14, SLC6A3, TFRC, SFRP2, ACVR1, PPM1A, UPF2, EI24, SOD1, HRAS, DAPK1, MRE11, CENPF, PSAP, IQGAP1, PICALM, CHEK1, RET, CD68, ANXA1, RYR3, SNAI2, PRKDC, SOX9, ACLY, PRKCZ, NRAS, FOXO3, IRF7, PRPS1, VEGFC, GLI3, CDK16, CCNT2, SERPINB5, TRAF4, E2F3, CCL1, CISH, PIK3CA, ARID3A, SPHK1, HSPG2, ELF5, STAT5B, CCDC88A, HNF4A, TBPL1, HOXA7, MYB, RAB11FIP1, CREB1, MEF2A, CXCL10, PADI2, FZD5, P2RX5, RFX6, PCBP2, TRAF7, CTHRC1, LRP6, COPS5, INPP5F, ARL2, ARPC3, TICAM1, SRF, ATM, KIDINS220, ACTG1, DNMT1, TET3, ARID4B, RUNX3, FGF7, CD276, HDAC6, PITX1, HSPA4, NKX3-1, SNAI1, CTNNB1, RHEB, EGF, RAPGEF2, STAT1, CCNT1, AKT2, CARM1, ZNFX1, FGF8, SCO2, WWC1, DTL, ACTR2, GATA3, ITGB3, DKK2, ICAM1, JPH2, WNT7A, CHD4, NF1, EZH2, SATB2, SH2B1, PRKCD, WNT4, RAB10, MXD1, HIF3A, HNRNPU, MDM2, PRKCE, SLITRK1, TRAF2, APAF1, NR1H3, NET1, BMAL1, PTPRF, CYBB, CLTC, IL1B, STOML2, HSPA8, PDCD4, SMAD7, PRKCB, NR0B1, ATP5F1B, ARID2, FGA, HSD17B1, CYP7A1, RAC1, PGR, CYLD, EGLN3, FGB, MYADM, CDK2AP1, EIF2S1, TGFA, CDK6, SH3GL2, JAK2, CDK1, AMOT, RERE, FZD7, SIVA1, ARHGDIB, DOCK5, FGG, CIT, PAK4, TAF5L, DMAC2L, EP300, DUSP10, WT1, PTGER4, PRKG1, CERS2, YY1, RAB14, TNFSF10, DPYSL2, SIAH1, TERT, TNFSF11, EDN1, CADM1, NPAT, HMGB1, SLC31A1, ADCY6, ITCH, HMGB2, ECM1, NOD2, TSG101, APC, EEF2K, JUND, SNAP25, GJA1, SIRT2, FURIN, CASR, PTPN2, MEF2C, STK4, TCF7L1, CDKN2A, NOS3, TIAM1, HPSE, SPRY2, COL5A1, NR3C1, IGF1R, DNM1L, HDGF, PIAS1, TNFAIP1, BCL2L11, AXL, SMAD2, AKT3, GALNT7, KIT, COL3A1, FADD, DDIT4, ARPC5, IL6, CDKN1A, DKK3, ALOX5, GNAI1, DUSP1, AHR, SPRY1, GRSF1, MICA, IGF1, TCF3, MEF2D, TGFB2, LLGL1, APP, ABL1, TOMM20, PKN2, PTPN1, DNMT3A, LAMP1, CHUK, TAB2, KLF13, LGALS9, RASA1, ACTB, MSH6, NRP2, SMAD4, RDX, ACVR1C, STAT3, KRAS, AGPAT2, CARD11, CPEB1, PTCH1, SPP1, TCF7, RAB1A, MORC3, HMGCR, VEGFA, TTK, CYP19A1, SHC1, NTRK2, TF, DYRK2, RORC, DGUOK, TNFRSF10B, CXCL12, HTR2C, DACT3, NOTCH1, KLB, SPI1, FOXA1, IL18, MMP14, MLH1, SYNCRIP, USP14, RASGRP1, FOXP1, YAP1, TBC1D2, BRD7, CBL, ATG12, JADE1, MBD2, NTRK3, NCSTN, BAG1, HDAC2, BMP7, RHOC, RHO, PRKAA1, CLU, STK11, LIF, TRAK1, MAP3K8, PROX1, JAK3, FOXO1, WNT10A, RAB24, EGFR, PAX8, UBE2N, NR4A3, DOCK4, MAPK14, NOX4, KDM6B, RAP1B, BTRC, GAPDH, RGS2, FGFR2, MAP4K3, PCNA, VAMP2, CD44, HIPK3, S1PR1, SOCS4, PTK2B, SMARCC1, PLAU, CCNF, ARHGAP26, CD40, MECOM, SEC24D, HOXA1, ARHGEF2, HDAC8, RAP2A, SOX2, TSPAN14, CASP3, GABARAPL1, ZAP70, NCAPG, LAMTOR5, PDGFB, PIK3CG, BTG2, FLI1, CCNB1, PRKACB, SMAD3, MAPK7, HNRNPA1, DR1, ADAM9, BAX, PTK2, TGIF2, VIM, BAP1, CDK2, BCL9, KREMEN2, INPP5D, IKBKE, WNT1, NCOA3, TP63, BID, XPA, TJP1, HAS2, KDR, PKNOX1, SPRED2, RHOB, BMPR1B, RAN, EIF4E, NDST1, DERL1, TLR7, ITGA5, MMP1, BCL2, DYRK1A, GNAI2, MEOX2, MAGI2, SYK, ILK, TREM2, PAK2, ETS1, ERCC2, MAPK8, ERBB4, EIF4G1, BRAP, CDH2, BSG, PPARGC1A, MMP3, CCNA1, CCL5, FBN2, RB1, COMMD1, NASP, CSF1R, KIF23, FASLG, MAP2K1, RHOA, LOX, NANOG, PLOD3, VHL, CSNK1A1, ERBB3, ID1, ULK1, MSC, ZBTB4, PLXNC1, TGFBR2, MYLIP, SOX4, TNFAIP3, FZD3, BMI1, CEBPB, SLC34A2, PIK3R3, NUMB, PER1, RASSF5, SMARCA4, LEF1, HOXB5, TIMP2, KLF2, JUN, TMEM64, EGR2, ACSL4, ANK2, BRCA1, IFNB1, TNFRSF11A, SRC, CSF1, TRIM8, CAV1, TLR4, SRGAP2, MEN1, RAB5A, DRD1, VCAN, PIEZO1, MGST2, MDM4, UBE2C, NEO1, PAX6, IARS1, TIMP3, STAT6, STAT5A, RARB, TGFBR1, EIF3J, FLOT1, TRIM32, MFN2, KLHL5, GCSAM, GRB2, STX1A, S100A8, TNF, FOXC1, CDK3, INSIG1, IL34, POU4F2, RORA, AGTR1, PAK1, EED, DLL1, INPP5A, DDAH1, BMF, FOXP3, TP53, TNFSF12, REST, IMPDH1, TAGLN2, KLF4, PPARG, MCAM, ID2

Column: mmc5.xlsx-TotalGO-Unnamed_84
Caption: Multimedia component 5
Genes (576): IRS2, ITCH, PPP2R2A, L1CAM, PTTG1, CYBB, PPARG, CXCL2, MLH1, AKT1, RELA, CCNT1, LIN7C, ZFP42, VCAN, NCAM1, PRMT5, NCKAP1, CEMIP, ADAM10, PRPS1, TRPS1, EIF4A2, RBBP8, BMPR2, TGFB2, SIRT6, TERF1, RAPGEF2, APC, ITGA5, BNIP3, SPHK1, NMI, BMP7, RAB24, VHL, ALPK2, TSHZ3, GSK3B, NOTCH1, AGTR1, DAPK1, SPIN1, CSF1R, ITGB1, NPTX1, PIK3C2B, GFRA3, MSH2, DDIT4, SULT1A1, CXCL12, SNAI2, PDGFA, TRAF2, HIF3A, FGFR1, TTK, STK11, FGB, FOXG1, CD44, ALDH5A1, PDGFRB, PAX6, CASR, CREB1, SMAD1, WNT4, TICAM2, SETD2, EP300, HNRNPA1, IFITM5, SRF, SRGAP1, BCL6, BUB1, CAMK2G, ADRB1, HNRNPD, TIMP2, MBD2, FGF7, RUNX1, RAB12, PEA15, RDX, UBQLN1, ABCG2, RPL11, CBX4, APOE, ELOVL1, RAF1, SFRP4, CCNA2, PLS1, IGF2, BMP6, TXNIP, TLR4, CBL, SATB1, CXCL10, PIM1, LAMTOR5, PTK2B, SMARCC1, ERBB3, TLR2, MEIS1, ANK3, IGFBP5, INPP5D, TICAM1, PTPN11, MDM4, HADHB, ITIH5, PATZ1, ATXN1, PKNOX1, RHOB, AXL, CDK4, TNF, PIK3C2A, MSH6, COPS5, CEP41, MAP2K7, CTHRC1, TBXA2R, FGFR2, ITGA9, BCL2L2, RHOC, PAM, SFPQ, ACTB, DAPK2, NOS3, HDAC4, INHBB, APP, SPRY3, LEFTY1, SLC11A2, RGS2, PTCH1, CXCL8, CD226, PCNA, HES1, FOSL1, TGFBR2, CLDN1, MYCN, SERPINI1, ICAM1, CA2, ADCY9, TP53, MCM2, CDKN2A, SLITRK1, BMPR1B, GADD45A, EIF3J, TFPI, SLIT3, PIK3R1, CDK1, BECN1, CCL5, GRSF1, IGFBP2, BRCA1, PITX1, SAMHD1, RYR3, HMGCR, KPNA4, HSPA1B, MUC1, PRKAB1, PLXNC1, BIRC5, CRKL, TCF3, ARL5A, RAP1B, MSH3, GRB10, CENPF, FGF8, DVL1, FOXC1, FAF1, IL33R, PAK2, CDH1, XIAP, TNFRSF10B, BGLAP, SOX4, KLF13, FRZB, DMD, REL, JAK2, UHRF1, CTBP1, KIF26B, TRAF3, HDAC2, FBXW7, PTPN1, GSTP1, FOXP3, CEBPB, IL18, DEFB1, POSTN, TRAK1, GJA1, DNMT3A, E2F3, CSNK1A1, FBN2, KDM4A, TP73, RAC1, FBN1, INPP5J, IL25, KRAS, ACTG1, BAX, S100A8, KCNH1, NASP, PTK2, FCGR2B, ESR2, GOLT1A, TWF1, EPAS1, GNAI1, UBE2I, HTR2C, GPS1, WNT7A, TRIM32, EGLN3, SPRY2, CDC42, TWIST1, GNAI2, EPHA2, IRF4, FGG, CBLB, RAB10, DEFB4A, MET, COL3A1, CDH5, CASP8AP2, DKK1, LGR4, ADAMTS9, ELMO2, GPM6B, PPP2R1B, HDAC1, JAG1, STK4, CCL20, RBBP4, FHIT, MTA2, MAP3K1, DAXX, TGIF1, EED, COMMD1, PAK4, SRC, PGR, PAPPA, FOXQ1, HIF1A, ZEB2, NOX4, VEGFC, APAF1, LRP1, PDGFRA, ARID1A, CLOCK, RAD23B, HNRNPU, YY1, TP63, NFKB1, HMGA2, SPRY4, LDOC1, EFNA3, GALNT7, PIK3CB, RBL2, SP1, PIK3CA, MDM2, PTPRF, ERBB4, PSAP, CXCR4, BTK, SDHD, MALT1, NDST1, MYLK, SMAD3, FMR1, GPD1, HIPK1, FGF2, EIF2S1, HOXA10, TNFAIP3, ESRRA, CD40, MMP9, PDCD4, STAT1, TNFSF11, DOCK1, MTPN, MTUS1, HLA-G, AHR, SNAI1, SMAD7, IRAK1, XRCC2, LOXL2, USP14, HOXB7, NR4A3, RPS6KB1, CYP7A1, ITGB3, LDLR, MRE11, MAPK7, CHRM1, PTEN, BTG2, IRS1, COL5A2, HSF2, PRKD1, NAV3, CPEB3, MXD1, RAB14, SYK, HSPG2, SPP1, KDM2B, CRIM1, SMAD4, ALCAM, CDKN1B, N4BP1, GNA13, MMP14, CLU, GPNMB, JADE1, RAB11FIP1, GREM1, WT1, IMPDH2, SDC1, ANG, CRTC1, PBX1, AMOT, NTRK2, STAT5A, SNCA, CCND3, SOX2, EGFR, NOTCH2, SMO, OTUB1, XRCC5, CIT, NODAL, G6PC1, ELF4, DNMT1, IL12A, OXTR, LAMP1, PKD2, RET, RNF2, SLC1A2, BMP2, PAK1, PAX8, POU4F2, CDK2, RICTOR, RAP2A, PRKAR1A, CAB39, EHD2, TERT, MEF2C, ANXA1, CTNND1, ATAD2, NKD1, BCL9, PRKCE, HMGB1, HDAC6, IFNB1, PRKDC, CAMK2D, HSPA8, BRMS1, PRKCB, CYP2U1, DOCK4, NEDD4L, ACKR3, RB1, EGF, JUNB, IL1B, NARS1, LAMC1, PIAS1, PPARA, TRADD, NCOR1, PODXL, KIDINS220, IL4, PROX1, KIT, AR, ACSL4, GATA6, ATF3, TCF7L1, NANOG, KLF2, HOXD8, AKT2, DPYD, SEMA4D, HIPK3, TLR7, KDR, EPHA5, NOTCH3, MATR3, BDNF, USP13, OLR1, MAD2L1, ATP5F1B, CAPN6, MYC, INPP5F, TSG101, NRP2, COL1A1, P2RX5, HK2, NR0B1, IRF1, ID1, CHEK1, GATA3, ZEB1, LDHA, IGF1, CDKN1A, SERPINE1, CSF1, PTPN2, PA2G4, PRKACB, NCAPG, MAP4K3, MYD88, CYLD, PIK3CG, SIX2, SLC2A4, ANK2, SEL1L, PRKCD, VIM, MAPK3, NR1I2, PLAU, SMAD2, FZD6, MPL, THBS1, GLI3, TRIM24, BAMBI, KIF1B, ACTR2, CDKN1C, TRAF4, PLAUR, G3BP2, DUSP2, UBE2N, BCL2, PDIA3, JUN, S100A9, MTOR, AURKB, RORA, SGPL1, ADCY6, IL10, MAP3K8, IDH1, IQGAP1, GMNN, PTPN9, LAMC2, SECISBP2, RAB27A, LTF, IL6, CCND1, TAB3, SEC24D, REV1, WWP1, ANXA2, CREG1, KDM6B, RHO, ROBO1, ABL1, PIK3CD, MAP3K5, GAPDH, CASP8, PDGFB, RHOA, JPH2, DNM1L, NLRC5, PKD1, PRKAA1

Column: mmc5.xlsx-TotalGO-Unnamed_85
Caption: Multimedia component 5
Genes (556): HDAC1, SDC1, DPYSL2, NR4A2, ACKR3, CSF1R, MAP3K7, CDK1, E2F3, CCNA1, RARB, VEGFA, TP63, PIKFYVE, NR4A3, UBQLN1, RHOB, ARHGDIB, CDK6, FZD3, GSTP1, DICER1, KCMF1, EGFR, YY1, FOSL1, CDK2, RAB11FIP2, AMOT, PIM3, MASTL, CCNF, MBD2, FOXG1, TNFSF11, SEL1L, MAP3K1, DAB2, RAP1B, KLF15, TGFB3, IKBKB, AGO4, NTRK2, PIM1, ATG7, LPL, HK2, PTK2B, PIK3C2B, PDHA1, GNAI2, ABCB1, NTF3, SIRT2, ACVR1, ALOX5, DNMT1, CYP19A1, BMP2, PTK2, KAT2B, RHEB, TNIP2, UBE2C, PIK3CA, FBN2, RAF1, APAF1, CASP3, FXN, PTPN11, KLB, MYO10, STAT5B, RRAS2, MYCN, TRIM32, PIK3CD, RAB23, FGF2, IGF1R, TOB2, SMAD5, MYL9, TWF1, RHOC, SPP1, KIT, GRB2, APP, ABL1, VPS4B, ATG5, HDAC9, BACE1, TNK2, ADCY6, PICALM, SFPQ, ID1, TMEM64, PKD1, BASP1, NARS1, ANG, PSIP1, MTA1, INHBB, ID2, TNF, CEBPB, BTG2, PLAG1, IL13, TRAF4, SLC31A1, BMP6, TBPL1, UHRF1, TRAF6, STMN1, LIF, NMI, MYB, PATZ1, PLAUR, MITF, SSRP1, UBR5, MYC, RFX6, IGFBP2, GADD45A, UBE2A, RET, ELMO2, EGR2, PAM, CDKN2A, BRCA1, ATAD2, PCGF2, PRDM1, MEOX2, NRAS, ATXN1, SEC24D, YOD1, CTNND1, EP300, WNT3A, HNRNPK, NOTCH2, TNFSF13B, MRGPRF, NR3C1, ITGA5, SLIT3, EZH2, PROP1, IL18, HECW2, GDNF, TCF3, BCL6, AKT1, TRIM11, RAB5A, CADM1, APOC3, PRMT5, EIF4A1, SOX9, WNT4, DLC1, ITGA6, CDC7, NLRC5, CD274, PRKCB, CCNE2, IRF1, ERBB4, MAPK14, CDC42, NOTCH3, BCL2L11, LHCGR, RAD23B, PPARG, STK11, ABL2, ESR1, HES1, PAX6, CDK16, FBXW7, PLOD3, GNA13, TCF4, KDR, ING5, TOPORS, PRKCE, RICTOR, CBL, WWP1, TRIM8, SIX2, CCL5, ANXA2, HDAC6, FGB, CXCR4, FMR1, RGS2, PLXNB1, ARHGEF2, MTOR, UCP2, IL11, TGFBR2, NOTCH1, PDGFB, SNAI3, PALS1, CBLB, S100A9, PDCD4, DKK3, VPS35L, SOCS1, NCOR1, TP53, FHIT, CCNT1, CCN2, CDK4, AHR, CPEB4, AGPAT2, RTN4, CYLD, GOLT1B, CREB1, FGF8, BMPR2, MAP3K5, RAB1B, DUSP1, HAS2, CAB39, ERCC2, COPS5, CALCR, NOX4, PLAU, EGF, LIN28A, CASP8AP2, TSPAN14, HTR2C, GSK3B, MDM4, FASLG, KPNA4, PPARGC1A, PKIA, LCOR, BRD7, GALNT7, TNFRSF12A, S100A8, SNX6, SRF, TCF21, OLR1, PTCH1, GJA1, GATA6, IGFBP5, SGPP2, CKB, EIF3A, SHC1, RERE, KRAS, SMC1A, CTCF, JUN, XRCC5, NASP, JUNB, AKT3, KRT5, LRP1, TCF7, ZNF561, MAPK9, CYBB, RXRA, NAIP, PRKCZ, CHUK, PTGS2, KLF4, KDM5B, KCNH2, STAT1, PAK1, NCOA1, LAMP1, ATM, ALDH5A1, BRCA2, TNFRSF11A, PKNOX1, JUND, PIK3C2A, SPRY1, E2F2, TGFBR1, MAPK3, ARF4, TIAM1, JAZF1, BCAR1, STK40, BECN1, TGFA, SUZ12, SUFU, RAD51, MAFB, IL12A, TNFAIP1, FGA, SPI1, SOD2, CD24, SRGAP2, LEF1, TIMP3, ITGB1, RPS7, PDGFC, PROX1, FOXA1, FLOT1, CCR6, HNRNPU, FOXP3, HOXA7, BMPR1A, TREM2, LOX, MYO1D, STK4, AR, TSG101, PIK3R1, GATA3, COL5A2, RELA, MSH2, FOXP1, BAX, RHOA, TNFRSF10B, LOXL4, SMAD2, CD40, SRC, FGF7, TLR4, CYP11B2, SMARCC1, PRKCH, NF1, MICA, EIF4G1, STC2, HPSE, NCAM1, GREM1, TP53INP1, ESRRA, MET, TXNIP, BTRC, SH3GL2, ANXA1, TBXT, SYK, SMAD3, SMAD4, CD151, SDCBP, PPM1A, TLR3, SKP2, RBL2, HIF1A, CDK2AP1, BCL9, SMURF1, NID1, PDGFA, JAK1, POU5F1, PAK2, S100B, PCNA, FZD6, TERT, STAT5A, TBC1D8B, BMAL1, EPHA2, DKK1, CCL2, TLR2, TICAM1, RPS6KB1, NFATC3, CTNNBIP1, HDAC4, PRKAR1A, RAB18, INPP5D, DYRK1A, BRPF3, MAP4K4, CNR1, FOS, ENG, PDLIM7, RAB5B, MEN1, WNT1, ANK3, FZD7, CASP8, PTPN2, PMEPA1, WNT7A, CASR, GRSF1, UBE2N, NRP2, CAMK2G, AKT2, DUSP10, PIAS1, SET, ITCH, IL17A, ILK, MPL, SNCA, STAT3, KLF2, FASTK, FEN1, SRR, ADAM10, EHD2, TAF5L, LOXL2, SRSF1, DAPK1, IL10, SMAD7, CARM1, FGG, MARCKS, CHRM1, PTPRO, MALT1, TNFAIP3, POU4F2, SPRED2, NFKB1, MRPS27, ACSL4, SERPINB9, MDM2, ATG4C, P4HB, KMT5A, APOB, BCL2L1, LEFTY1, PROS1, POR, SNAP25, CTNNB1, TBXA2R, PTPN1, SGPL1, PRKDC, NFKBIB, ERBB2, IFNB1, LAMTOR5, DTL, MTHFR, CCNB1, KIF23, FGFR2, JAG1, MECP2, TICAM2, CCNE1, DOCK1, AGTR1, GLUL, SDC4, SATB1, CDH2, GRIA2, GRB10, PDGFRB, RCOR1, LIMK1, FLOT2, PPM1D, DLL4, SOX4, FZD5, RAB10, PIK3CG, IL1B, TP53BP2, VSNL1, CCNA2, PIK3CB, RAC1, EDN1, RAD21, SLC2A1, NPAT, IARS1, ICAM1, SLC39A8, TBC1D2, AXL, MLH1, DVL1, IGF2BP3, ACVR1C, MAP2K1, PDGFRA, CARD11, PPIF

Column: mmc5.xlsx-TotalGO-Unnamed_86
Caption: Multimedia component 5
Genes (539): PTK2B, POU4F2, MRPL18, CARM1, CCNE1, SMAD4, ABL2, LOXL2, CACNB2, ABCA1, REST, ERBB2, FOXP1, TSG101, KLF15, METTL3, TNFSF12, TBC1D2, GATA6, CDKN2A, TP63, DEFB1, CLU, CCNB1, CCNT1, SOX9, NTRK3, PSME3, ATG9A, GDF5, PPARGC1A, CCL2, IL12A, MITF, BTG1, ITGB3, ONECUT2, CDK2, ATAD2, PKD2, GPC3, FOXM1, POSTN, RTN4, SREBF1, FGFR3, WT1, JAK3, ABL1, CCR6, TGFA, SHC1, ETV1, TP73, TOPORS, BAP1, NPNT, DAPK2, CYP11B2, PRKCE, BCL2L1, HOXA7, CSNK1A1, ETS1, EPAS1, IDH1, NOTCH1, CCND3, SNCA, TCF7, CERS2, MMP14, TLR2, PRMT5, KPNA4, TGIF1, DUSP1, PICALM, S100PBP, RASGRP1, CXCR2, TACSTD2, SHANK2, LLGL1, GADD45A, TBCA, RPS7, PAK1, MSH2, HAS2, TIAM1, CBLB, MALT1, DVL1, MFN2, GATA3, CEMIP2, SMAD3, PRKCB, ATM, PTK2, EIF2S1, BRMS1, HIF1A, ANAPC1, CDC14A, CALCR, PIK3R3, VAMP2, RBBP4, IGFBP5, MEIS1, EPHA2, CBL, SMAD7, IGFBP2, EFNA3, RHOB, AGO4, IL1B, RNASEL, EIF3J, CREB1, ADAM12, SERPINI1, ATF4, CD276, NARS1, REV1, SMAD2, ANXA1, WNT1, RAB14, P2RX5, RAPGEF2, TGFBR2, GNAI2, SDC1, ITGB1, NCAM1, SYT1, PPARG, RAC1, FGA, WNT7A, SRCIN1, IL10, GSK3B, PDGFB, SDC4, PTCH1, PIK3CA, KRT5, PIAS1, HSPA8, EP300, MAPK8, CRKL, CD40, ACVR1B, BCL2, VMP1, RAF1, ELF5, CTCF, GCM1, GMNN, HNF4A, GJA1, PAX8, STAT5B, DNMT1, CASP3, RAD21, UBE2A, HRAS, ARID1A, PA2G4, NOX4, POU5F1, TNFRSF10B, CASP8, RAB24, RB1, JAK2, ADCY6, RAB18, ITGA9, TICAM2, KDM5B, SLCO1B1, DAB2, PKD1, DR1, FASTK, FLOT1, AKT1, FCGR2B, FOXP3, NR4A2, NASP, MECOM, CTBP1, RDH10, LAMTOR5, RAP2A, ERBB3, IL6, RBL2, NBN, APC, EGFR, CKAP5, SOD3, TGFB2, MCM2, SYK, TNK2, FGF8, GDNF, EEF2K, GREM1, DUSP10, KLB, PIK3CB, ECM1, SOCS3, MYO10, PDGFA, BGLAP, JADE1, SIAH1, ACTR2, SMO, KDM6B, ADCY9, PIK3CG, SAPCD2, TCF3, PIK3CD, BAG1, TLR4, RBP2, FGFR2, CDK1, ILF2, SLC31A1, BCL10, SH2B1, WNK1, CCND1, MSH6, YY1, COMMD1, HMGB2, DKK1, STAT3, ZIC3, ATG7, ANK3, ROCK1, FGFR1, CREG1, MMP9, PAK2, GRSF1, CSF1R, TNFSF11, HLA-G, FGG, FOXO1, IFNG, VEGFC, AIP, RAB11FIP1, ITGA6, FAS, MN1, STAT1, KIDINS220, BECN1, SNAI1, MAPK9, CD44, RET, TFRC, TICAM1, MEF2C, NEFL, TBXA2R, RHEB, CDH2, S1PR1, HSPG2, CYBB, SLC11A2, CYC1, RUNX3, TP53, SMC1A, PIK3R1, L1CAM, IL34, HDAC2, ZNF217, MLEC, KDM3A, ANG, VAV3, TF, BID, SCO2, BMP6, CISH, PPARA, PRKAA1, IFT88, CTNNB1, PTPN2, RAD50, VEGFA, KDM2B, KLF11, COXFA4, BDNF, IL17A, PDCD4, FZD3, TAP1, SRC, XPA, RCOR1, GLUL, LGR4, PIK3C2A, BTK, GNA13, BMPR1B, CCNT2, NLRC5, IQGAP1, LGALS9, FZD7, PTTG1, IKBKB, NTRK2, IL4, MAP4K3, KDM2A, TNFAIP3, UBE2N, TBPL1, HSD17B1, NAV3, E2F1, MEOX2, PCGF2, MYCN, TBK1, MYC, MECP2, MDM2, SPHK1, TAF5L, BCL11A, MUC1, BMPR2, TGFB3, RAP1B, MEF2A, PTPN9, SPI1, NODAL, CDKN2C, CEBPB, UBR5, ADAM10, FBN1, IL25, FZD5, VPS4B, NAIP, ATG4D, WNT3A, HOXC13, WNT4, ID1, PLS1, PRKDC, PTEN, CCN2, SFRP2, FLI1, AKT3, CDC42, MTA2, JUN, NMI, LIF, TWIST1, PAX6, INPP5F, APP, PLK1, NFKBIB, PTPN11, FKBP1B, IRF4, MBD2, SERPINB5, VHL, ZEB1, LZTS1, S100A9, SNAI2, DLL4, STAT6, STC2, GRB2, PTP4A3, MAP3K10, POR, PRKG1, ENG, BAX, NR5A2, ANGPTL4, MAD2L1, FOXA1, IL33R, RAB23, TIMP3, PBX1, NRAS, NCOA3, CDKN1A, DOCK7, TRIM11, EGLN1, EDN1, HIPK1, TRAF2, NRP2, PRKCH, NF1, RAD52, CCL1, ACVR1, YWHAG, ATR, SDCBP, AKT2, PATZ1, CXCL12, STK4, RARB, SP1, BMP2, PRKD1, TNFRSF12A, SH3PXD2A, SPAG9, GCFC2, HDAC4, ARID3A, PER1, SEMA4D, TFPI, IGF2BP3, LTF, NOTCH2, FOXO4, DERL1, KAT2B, EZH2, KIT, ALOX5, YES1, ALCAM, DLC1, CEP41, PHLPP1, RAD51, KCNH1, CYP7B1, IL13, RORC, PPP1CC, EGF, ARL6IP5, RHOA, CASR, NPTX1, NPC1, ARHGEF2, HNRNPU, NKX3-1, MTPN, DAXX, EXOSC2, CDK6, CAV1, SNX19, DKK3, STK11, FOS, MAP3K7, COL4A1, TYMS, DEFB4A, PRKCD, DRD1, TLR7, MYB, NR1I2, BRCA1, MAP3K14, PIEZO1, PRKAB1, SUZ12, SLC6A4, HDAC6, ACVR1C, FASLG, RELA, CREB5, JUNB, RRAS2, HOXB8, APOE, BMAL1, TRAF6, SPP1, THBS1, RERE, SKI, SMAD1, BNIP3L, SOCS6

Column: mmc5.xlsx-TotalGO-Unnamed_87
Caption: Multimedia component 5
Genes (528): CCND1, NTRK3, CDKN2A, RAB5A, KLF4, IRS2, SNCA, CTNNBIP1, RBL2, ANG, ESR1, PAK2, MFN2, BNIP3, RASSF1, GLUL, TSPAN14, SMAD7, FOXP3, DOCK1, FOSL1, FGA, RBL1, HOXB5, MAP4K3, CCNT2, MYH2, TERF1, CPT1A, MAPK8, PIK3R3, ACVR1C, SDHD, MAFB, NAIP, ADAR, SEC24D, TFPI, SMAD1, ATG4C, CREB1, LIF, PPM1D, TICAM2, KDM4A, FOXO3, UBE2A, PTPN2, GLI1, HDAC1, BCL2L11, ACTG1, ACVR1, IGF1, NEFL, CEMIP, BTG2, NPNT, ARL5A, VDAC1, TP63, NOD2, RHOA, FMR1, SH3GL2, MTTP, PICALM, MEOX2, ITGA5, PRDM1, REL, ERBB4, GATA6, NR5A2, TNIP2, TCF21, TAF9B, TNFRSF10B, SLC16A1, HNRNPA1, SLC11A2, CHEK1, FLI1, BCAR1, YBX1, PRDX1, CCNE2, SOCS1, APOE, GATA3, HSPA8, RAB10, IL18, TLR2, XRCC2, ARFIP1, ETS2, COL4A2, PTPN11, SHANK2, UBQLN1, KIF23, KDR, COL1A1, LRIF1, PDGFRA, MCM8, DAB2, BCL2L2, BID, NRAS, SSX2IP, FGF8, RAB5B, SIX2, PDCD10, LAMC1, CXCL10, ILK, PCNA, STAT3, KDM5B, PRMT5, CSF1, SOX2, MBD2, TLR4, FOXQ1, EXOSC2, CDK4, MTHFR, MRE11, HNRNPU, HES1, RB1, MATR3, IKBKB, ABCC1, POU4F2, APOB, ATF4, FOXO1, CDK16, FLOT1, SRC, ITGB3, NR2E1, SRGAP2, NR3C1, NTRK2, GSK3B, FBXW7, MTA2, IL1B, FOXF2, CD68, CYC1, CREG1, TNF, STK11, IFNB1, BMPR1B, LOXL2, TBK1, APC, IGF2BP3, NASP, MET, NCOR1, PSME3, LEFTY2, BDNF, RHOB, PIK3C2A, DNAJC27, EZH2, PIM1, LOX, MDM4, CLOCK, GAPDH, ZAP70, SYK, HDAC2, FSTL1, ANK3, IL12A, TP53, FZD7, MSH3, IFIT2, POLE3, SIAH1, EGFR, STK4, IL33R, ERBB2, GNAI3, MLH1, MYC, ARHGEF2, HOXB8, APP, STAT5A, TIMP3, MAGEA2, JAZF1, INHBB, JAK2, KRAS, PDGFA, MYO1D, FXN, NLK, CCNL1, NCAN, CCL7, APOA5, PTPRO, NR1H4, FRZB, DVL1, SLC6A3, NKX3-1, DOCK4, E2F3, LRP1, WNT7A, KAT2B, RAPGEF2, ADAM9, SCARB1, NOTCH2, ARIH2, CDC42, CRKL, BMP2, TIAM1, LAMP1, NARS1, MMP14, IRF1, DOCK5, ADAM12, HELLS, FAF1, RORC, SCO2, RAB1A, PRKCB, NOX4, BTRC, RPS6KB1, MSI2, CTNNB1, PTX3, HIF1AN, PPARG, ARL2, NFYC, SERPINI1, ATF6, QKI, RORA, PKD2, HLA-G, IL13, REV1, RPS7, ROS1, COL1A2, TNFSF12, TGFB2, HNRNPD, SGPL1, TGIF1, EPHA2, CXCL8, TJP1, WNK1, PRKACB, FBN1, AGTR1, POU5F1, ABL1, MUC1, IRAK1, NEDD4L, PKD1, SP1, SPRY2, CCR6, RAC1, NOTCH1, TERT, VHL, MEF2C, SMURF1, HSPA1B, ACKR3, LEF1, TFRC, ATG7, CYP2U1, SRF, MEN1, ACVR1B, SPRED1, SOD1, JUND, FADD, EYA1, PPP2R1B, SMAD3, THBS1, H2AX, NR4A2, KLF2, TRAF6, HAL, CCNB1, CHRM1, RDX, INPP5J, DPYSL2, TIMP2, PRDX3, PATZ1, CENPF, STAT5B, LRIG1, FEN1, TRIM24, MAPK7, CKB, AKT2, AXIN2, BMP1, PROP1, MECOM, ELF4, CDK2, PRKCD, SMAD5, CD44, SMAD2, FCGR2B, MAP3K7, NR0B1, LDHB, RTN4, MAPK3, MTOR, ANXA1, RUNX1, PPARGC1A, SMARCC1, FOXO4, ZFP36, DYRK2, ADAM10, IRF5, NFKB1, YY1, MAP2K3, BMP6, FGF2, SIRT2, NR1I2, NTF3, AGPAT2, CA2, MAP4K4, ULBP2, FZD5, PIK3CB, DDIT4, CCNT1, INPP5D, SATB1, KLB, BMPR2, DCUN1D2, RAF1, CSNK1A1, PKNOX1, IL12RB2, TWIST1, P4HB, SMO, KRT5, VEGFA, CXCL12, BCL9, INPP5F, ROBO1, IGF2, TACC3, PAX8, CEBPB, CBX4, LRP6, PRKDC, XRCC5, TRAF7, RHO, KIDINS220, ID2, RAB11FIP2, PIK3CG, RGS2, CCRL2, TBXT, EED, PXDN, VPS35L, AURKB, CCDC88A, HK2, TBC1D8B, IL6, FKBP1B, IGFBP5, ATR, KIT, TAB3, MMP1, CSF1R, FOXA1, SOX4, INSIG1, LGR4, SNAI2, TSHZ3, HIF1A, PLK1, PIK3R1, EDN1, ATM, HMGCR, CBL, PTGS2, MGST2, SOCS6, LLGL1, BSG, EGLN3, SAMHD1, ALOX5, EIF2S1, KIF1B, HOXA10, YAP1, ETV1, OXTR, WNT3A, PRKCZ, CLU, FGFR1, GPNMB, CPEB1, TNFSF11, GRB10, CXCR4, CCNA2, PTK2B, TBXA2R, TNFSF13B, MEF2A, FGG, VIM, MFAP4, PDGFB, POSTN, MCM2, RAB15, GJA1, CCN2, RELA, CCNE1, ATG5, CBLB, PPIF, DAPK3, CLDN1, FZD3, NDST1, COL5A3, ARID1A, TGFB3, FGFR2, DLL1, ACSL4, EPHA5, HDAC6, RABEP1, DICER1, VAMP2, JAK3, KLF11, GDNF, IL10, CCND3, PRKD1, BBC3, YWHAZ, PRKG1, MAPK14, LSP1, SDCBP, RFX6, NEO1, WNT1, ACTR2, DMD, CDK1, EGR2, BRCA2, RND3, PBX1, SREBF1, PTEN, BECN1, SIRT6, PAK1, ULK1, APOC3, ELMO2

Column: mmc5.xlsx-TotalGO-Unnamed_88
Caption: Multimedia component 5
Genes (545): ITGB3, GMNN, COL3A1, RAD21, CTNNB1, BMAL1, TICAM2, TCF7L1, PTEN, MYADM, NFIB, VEGFC, WNT3A, FZD7, TTK, NKX3-1, CXCL8, ARF4, HDAC4, PAX8, MAP4K4, CREG1, FASLG, PBRM1, PPARGC1A, BECN1, GJA1, ING5, MMP9, MSH6, BNIP3L, MRE11, CLDN1, CARD11, NR4A3, CARM1, BCAR1, TRAF6, DPYSL2, KCNN4, SOD2, DAB2, PRKD1, IGF1, NR5A2, FOXM1, CDK3, CPEB2, ENG, ZAP70, ATG4C, MGST2, KCNH1, LTF, PSMG1, PDCD10, TBXA2R, STK40, ATAD2, MAP2K7, CCL2, PRKG1, SOD3, CXCR2, SNAI1, PAK1, SYT1, FGFR2, HNRNPD, THBS1, MBD2, PIAS1, RAC1, ULBP2, PRKCE, EPHA2, WNT7A, INPP5F, IKBKB, FKBP1B, HNRNPU, CDC25A, QKI, HDAC9, S1PR1, SMAD5, TAF5L, ADCY6, CD40, PITX1, LAMTOR5, TNFSF12, POMC, PAM, VAMP2, MDM2, IRS2, JAK2, RAB10, WNT10A, PHC2, NPC1, KDM6B, CXCL5, BCL10, P2RX5, SOCS1, VHL, FOXA1, HSPA8, SHC1, TCL1A, HOXB8, TNFRSF10B, APOB, PDHA1, ACVR1B, CTCF, S100B, RXRA, ACTR2, SAMHD1, TNFSF10, ASF1B, PIK3CD, SRCIN1, EED, JARID2, RNF2, CXCL12, EPAS1, FGB, TSG101, MAP4K3, KIDINS220, LGALS9, PTPN11, ABL1, E2F1, S100A8, RAP2A, SRSF1, RAPGEF2, BAX, CKAP5, TBPL1, SIAH1, SLC6A4, CDK8, BCL6, FOS, APAF1, NR2E1, DAPK3, ARL6IP5, BGLAP, MSH2, ESR2, SMARCD1, NOTCH1, ADAM10, POU5F1, SLC39A8, ID2, RAF1, TGFB2, ROCK1, BCL2L2, XRCC5, PLAUR, RORC, FLOT2, CD82, ARHGEF2, TRAF3, KDR, CTBP1, ELMO2, MAP3K12, UBQLN1, NCOR2, FZD3, RTN4, SDC4, PPARA, POU4F2, PGR, TRAK1, SKP2, FXN, LGR4, ANK2, ADAMTS9, ARPC5, ADRB1, SMAD2, TIMP2, TBXT, CNR1, ILK, MYCN, RHOB, FSCN1, NCKAP1, SLC1A2, PTPRD, RPTOR, TP63, NOTCH2, LIMK1, NOTCH3, ANK3, TBK1, PLK1, EDN1, LDLR, PDGFRA, ZEB1, SOX9, CEBPB, USP14, ZFP36, CDKN1B, PAK2, BCL2L11, COTL1, DDIT4, MSH3, PDGFRB, TAGLN2, ZFYVE9, CYLD, COL5A1, CXCR4, PKD1, JPH2, GDNF, SOCS2, IL4, DAXX, ARID1A, SMO, TBC1D14, IGF2, GRIA2, SERPINH1, MLEC, BTG2, EZH2, HRAS, TERT, IL11, CD24, FOSL1, MAPK7, FGF7, ARID4B, SND1, ITGB1, ZNRF3, SRF, ARID3A, NCOR1, SNCA, SUFU, ATM, TIMP3, RECK, PCBP2, PTK2B, DOCK7, SYK, PXDN, NR0B1, TAB3, EPHA5, IL12RB2, JUN, HSPG2, PDLIM5, HSPA4, CBX4, HPSE, EGF, HPGD, APOC3, HOXB3, FMR1, SPHK1, MYO10, CHRM1, NF1, ABL2, P4HB, APC, SFRP2, TICAM1, PSME3, NARS1, BID, SATB2, ALPK2, CDKN2A, IL33R, GATA3, IRAK1, CSNK1A1, VCAN, IRF4, PTK2, EIF2S3, PDGFB, SMC1A, MEF2C, FCGR2B, MED13, PIM3, HOXC13, KLF11, SIRT2, SNAI3, PRKCB, FGFR1, NLRC5, EIF3A, HTR1B, TNFAIP1, MFN2, JAK3, DDR1, SMAD4, SDCBP, NCSTN, LZTS1, POLE3, SERPINI1, CLU, DNMT3B, SMURF1, CDK4, CSF1R, SPRED2, KIT, HDAC6, ANXA1, CPT1A, ULK1, CKB, GPM6B, ITGA5, SLC1A1, TF, WNT1, RHOA, CASP3, USP13, PRMT5, SEL1L, ATR, RCOR1, CHUK, GFRA3, MAOA, INPP5D, OLR1, PTGS2, CIT, DICER1, CDC42, PPARG, RRAS2, RAN, MYL9, SMAD7, GCM1, HOXB7, WT1, MYD88, CCN1, ACKR3, HK2, TIAM1, SRC, PIK3R1, YWHAZ, CACNA1C, XPA, TRAF2, CENPF, SKI, CA2, LEFTY1, E2F3, TGFB3, EGR2, RICTOR, NFATC3, ARID2, PLAU, YY1, BACE1, JUND, ICAM1, CEMIP2, TRAF7, PRKCD, CXCL10, EP300, ALCAM, AKT1, ANLN, PIK3CB, RUNX3, AURKB, SH3GL2, RBL2, FGG, GNA13, ERCC8, LRRC59, PBX1, CCND2, CD274, TLR4, PIK3CG, SMAD1, FBXW7, NTRK3, PDGFC, PPP2R5E, ADAM9, PIEZO1, CDK19, IL17A, TACC3, TRIM11, CREB1, NCAN, CLOCK, FOXO4, SMAD3, ID1, POSTN, TGFBR2, CDKN1A, HNRNPA1, CCL7, MAD2L1, ANG, BNIP3, NTRK2, UCP2, MYC, GRM7, APP, SLITRK1, DR1, METTL3, IGF1R, RBP2, BCL11A, EIF4A1, FASTK, GPC3, GATA6, RRAS, NANOG, LEF1, HSPA1B, TGM2, LIN28A, GRB2, TNF, MPL, BMP7, ABCB11, NID1, HOXB5, DLL1, GSK3B, PADI2, MEOX2, EGLN3, CLCN3, MAP3K10, PIM1, IRF5, RGS2, KIF23, FZD5, ERBB4, BIRC5, CD44, CACNB3, MITF, FOXO3, FGF8, KAT2B, ESR1, BMF, ERBB3, RAB18, MT-CO2, STK11, CDC7, TOPORS, ATF4, PDGFA, FGF2, CYBB, JMY, SOD1, BCL2, NBN, AKT2, TAF10, TNK2, CDKN2B, PTX3, L1CAM, CCL5, MCC, TCF7, KDM2A, MAPK8, IGFBP2, TET1, TCF3, PROP1, CAV1, HLA-G, HNRNPK, SPAG9, NODAL, CDC27, PICALM, DLC1, EFNA3, LPL, IARS1, NOS3, INPP5J, TLR7, GNAI2, HMGB1

Column: mmc5.xlsx-TotalGO-Unnamed_89
Caption: Multimedia component 5
Genes (525): HOXC13, BCL2, CDK2, HNRNPU, BRCA1, NKX3-1, MAP3K7, EEF2K, RAB23, PSAP, YES1, MTA1, BNIP3, TFF1, CEBPB, RASA1, GLI3, MTA2, LIF, PLAG1, TSG101, CNR1, WNK1, FOXA1, CTBP1, VAV3, BECN1, GNAI2, ANXA2, CASR, RASSF5, CCNE1, FGFR2, NR1H4, ELF5, SOX7, RASGRP1, FGFR1, CPEB2, LOXL4, ACVR1, SLC11A2, BMAL1, EIF4A1, TGFA, PEBP1, WNT7A, CDH1, SMAD3, APOA5, JAK1, MRGPRF, DOCK7, HMGA2, LRP1, SPARC, BNIP2, TACSTD2, MAPK7, TAB2, CCL7, SPHK1, IL17A, RAB18, ANGPTL4, E2F2, BDNF, MYH2, RBL2, IFT88, MEN1, MDM4, GDNF, NOTCH3, CPEB4, DLL4, STK11, IRS1, TCF4, NR3C2, ESR2, PIK3CD, APOE, DNM1L, MAP3K10, TOMM20, DLL1, GLUL, ARF4, DGUOK, SLC26A3, EGFR, ADCY6, CCNB1, MEF2A, LAMP1, EYA1, TAF10, KIDINS220, TPM1, MET, ARHGDIB, RHEB, BCL2L11, FASLG, DOCK4, BCL2L10, PAK1, HDAC9, CYP8B1, GADD45A, BCL6, CD274, FOXO4, LEF1, NEDD4L, IL25, KCNH2, COL1A2, GNAI3, SEL1L, CD226, MRE11, RPS6KB1, GNA13, SMAD4, CRTC1, MMP24, GABARAPL1, EPAS1, MLH1, SMC1A, JADE1, SOX4, SRCIN1, MCL1, STAT1, LPL, PCK1, FZD3, SNX19, BIRC5, SLC7A6, PPARGC1A, OTUB1, SYK, CSF1R, PCGF2, UCP2, PRKACB, CCDC88A, ASF1B, TRAF6, SFRP2, NPC1, CDKN1A, PROX1, UBQLN1, RNF2, BMPR1A, PTPN2, UBE2N, MAP2K3, TP53, HSPA8, SPRY2, PRDX6, JAZF1, ZEB2, FOXF2, WNT3A, IL18, CASP3, EGLN1, FGF7, ITGA5, FADD, PIK3R3, FOXG1, BCL9, RAB5A, GCM1, IRF7, AR, CYBB, CPT1A, FOXO3, PRKAA1, HES1, NCSTN, RORC, OLR1, GPD1L, CLU, NR4A3, HOXB5, PLXNC1, HOXB8, KLF15, CCR1, TRAF3, UBE2I, JAG1, CXCL2, TMEM64, JUN, KLB, LIN28A, TGFBR1, THBS1, SMAD2, NF1, SPRY4, VMP1, RARB, SNX6, LIN28B, TRAF2, GALNT7, PGR, DNAJC27, KIT, NCKAP1, PMEPA1, PRKD1, AKT3, SPI1, DMD, MDM2, LRP6, VDAC1, CD40, NCAPG, ADAM10, SPRED2, BRCA2, PDGFRA, HERC4, JMY, PRKCE, TNFRSF12A, PIKFYVE, PIM1, MASTL, REV1, RAP1B, APOB, BMP2, EN2, GREM1, HMGB2, CXCL10, SSX2IP, CUL5, STAT3, ITGA6, GATA3, ARHGEF2, PTK2B, ADCY9, PRKCB, CCND2, IL12A, TBCA, FGB, IRF1, EIF2S3, PRKCZ, IL11, RPS6KA4, FOXP1, SMAD7, CCR6, BMPR2, ATM, TNF, PRKCD, HSPA1B, ARL6IP5, BAP1, CLOCK, MYD88, TP73, CAV1, CSF1, MALT1, TRAF4, BAX, TAF5L, KIF26B, SDC1, DOCK5, SOCS3, EGF, SMARCC1, GLI1, IL6R, LGR4, PKP4, ETS1, EDN1, PKD1, S100A8, CDC42, HMGCR, CAB39, TAB3, CTNNBIP1, SNCA, MAP2K1, DUSP1, PKD2, QKI, AKT1, IRS2, APP, PPIB, CD8A, MECP2, PIK3CB, SIRT2, HRAS, SRF, PTP4A1, FGG, ZBTB4, NOS3, FOXC1, CCL1, ERBB4, KDR, POLE3, IRAK1, MSC, CASP8, HIF1A, AGO1, ADAM9, SHC1, RAB15, POU4F2, NARS1, PIK3R1, CHUK, MMP1, TP53INP1, TDG, PCNA, IL17RB, PRKCH, RAB14, TBC1D2, RHOA, PIK3C2A, JAK2, WASF3, TNFAIP3, VLDLR, CEMIP, SRC, IGF2, HK2, TAGLN2, TRAF7, PIK3CA, LEFTY1, FAS, YY1, ZIC3, PIAS1, CKB, PXDN, DAB2, ATP5F1B, RPTOR, RBBP8, IL10RA, SMARCD1, LOX, ADAM12, CCL5, ANK2, NCOA1, BMP6, ANXA1, MTOR, VAMP2, PDGFB, SIRT6, STMN1, MGST2, SOX2, CREB1, IL10, ACTR2, DAPK1, NOX4, PIK3C2B, PIK3CG, TP53BP2, IGFBP2, RNASEL, DYRK1A, DUSP2, AHR, NLRC5, IGFBP5, ZNRF3, COL4A2, RAB13, RPS7, MAP3K1, ANG, MAP3K9, POSTN, BRPF3, NOTCH1, RASAL2, MTHFR, GRB2, GATA6, TLR7, SMN1, MEF2C, MAPK3, STAT5B, NDRG2, TRIM71, NOD2, CYLD, ACLY, GAS1, TNFRSF11A, CDK4, NR3C1, REST, PSME3, CDK1, PRKAB1, GJA1, SMAD5, EIF4G1, CROT, IL34, ASZ1, ITIH5, EZH2, ULK1, HOXB7, RTN4, RAB12, NR4A2, SLC7A5, TNFAIP1, MTAP, PRKDC, SDCBP, PDE4B, PKN2, DKK1, PSMD9, FOSL1, HDAC2, RAB1B, MCC, DOCK1, SP1, TBXT, PAX6, SOD2, ID2, JUND, MYC, KLF2, NOTCH2, HMGB1, E2F1, TCF3, GPC3, EIF2S1, AGPAT2, MXD1, MSH6, TLR3, MATR3, PTEN, ABL1, SYT1, CXCL8, PTX3, RGS2, CAMK2D, RAC1, SRR, FLOT1, DHX40, KAT2B, VEGFA, ARID3A, PTPN11, CHEK1, H2AX, PODXL, IL12RB2, ATG5, ROS1, CA2, CXCR2, TIAM1, TGFB2, CARM1, ICAM1, RORA, PPARG, S100A9, IGF2BP3, TNFSF12, CENPF, DRD1, FZD7, PAX8, NKD1, STIM1, FGF2, LGALS9
